Paper: PMC8918526
Source: Rummagene, which extracts columns of genes from supplementary tables. Genes are given as human symbols even where the study used another organism, and not in the table's order.

Column: Table_2.docx-0-Mutation
Caption: cases with DNMT3A mutations. To analyze the pattern of coexisting genes of interest (see **Supplementary Table 2**)  Click here for additional data file
Genes (32): ASXL1, BCOR, CALR, CBL, CEBPA, CSF3R, ETV6, EZH2, FLT3, GATA2, IDH1, IDH2, JAK2, KIT, KRAS, MPL, NPM1, NRAS, PHF6, PTPN11, RAD21, RUNX1, SETBP1, SF3B1, SMC1A, SRSF2, STAG2, TET2, TP53, U2AF1, WT1, ZRSR2
